Gene lists read by software from the paper's tables and supplementary files (Rummagene). Names were converted to human gene symbols, whatever the organism studied; row order is not kept.

Genes (5): TYMS, RRM1, TOP2A, TUBB3, MGMT
Column: pone.0189663.s002.txt--ERCC1
Caption: gene-drug combinations. The list of these seven gene-drug combinations is available as supporting information (**S2 File**)  List of these seven gene-drug combinations.(TXT)  Click here for additional data file

Paper: PMC5738129
